Source: Rummagene, which extracts columns of genes from supplementary tables. Genes are given as human symbols even where the study used another organism, and not in the table's order.

Genes (10): CD33 ABCA7 EPHA1 CLU CR1 SPI1 CD2AP ADAM10 MS4A6A HLA-DRB1
Column: v1.xml-Table_2-Gene_Locus

Paper: PMC10182187
